Paper: PMC11056072
Gene lists read by software from the paper's tables and supplementary files (Rummagene). Names were converted to human gene symbols, whatever the organism studied; row order is not kept.

Column: 13578_2024_1234_MOESM4_ESM.docx-0-Gene_name_1
Genes (7): NQO1, GPX4, PTGS2, IL6, SLC7A11, GCLC, HMOX1
